Paper: PMC3504478
Gene lists read by software from the paper's tables and supplementary files (Rummagene). Names were converted to human gene symbols, whatever the organism studied; row order is not kept.

Column: MI2012-512926.nxml--Receptor
Caption: The TLR family is comprised of at least 10 members (**Table 3**)  The classification of TLR familyTLR1 + TLR2TLR2 + ?TLR3TLR4TLR5TLR2 + TLR6TLR7TLR8TLR9TLR10TLR11(only mouse and rat)TLR12(only mouse and rat)TLR13(only mouse and rat)
Genes (7): TLR10, TLR3, TLR4, TLR5, TLR7, TLR8, TLR9
